Paper: PMC7981273
Source: Rummagene, which extracts columns of genes from supplementary tables. Genes are given as human symbols even where the study used another organism, and not in the table's order.

Column: v1.xml-Table_2-Gene_Symbol
Genes (16): AFM, ALDOB, APOA4, APOB, C9, CFHR1, CRP, CST6, F9, FBP1, GC, ITIH2, ITIH4, PF4, PGLYRP2, S100A9
